Source: Rummagene, which extracts columns of genes from supplementary tables. Genes are given as human symbols even where the study used another organism, and not in the table's order.

Genes (1222): AAAS AATF ABCD3 ABCE1 ABCF1 ABCF2 ABT1 ACAA1 ACACA ACLY ACSL3 ACTN1 ACTN4 ADAR ADD1 ADNP ADNP2 AFF4 AGAP3 AGL AGO2 AGRN AHCTF1 AHCY AHDC1 AIF1L AIMP1 AIMP2 AKAP8 ALDH18A1 ALDOA ALG13 ALYREF AMOT ANAPC5 ANK3 ANLN ANXA2 ANXA6 AP1M1 AP2A1 AP2A2 AP2B1 AP2M1 AP3B1 AP3D1 AP3M1 AP3S1 API5 APLP2 APOBEC3H AQR ARCN1 ARF1 ARF4 ARID2 ARPC2 ARPC3 ARPC4 ARRB2 ASCC1 ASCC2 ASCC3 ASH2L ATAD1 ATAD5 ATF3 ATM ATRX ATXN2 AURKAIP1 AURKB B3GALT4 BACC1 BAG2 BAG3 BANF1 BARD1 BAZ1A BAZ1B BAZ2A BBX BCAP31 BCAS2 BCCIP BCL7C BCOR BEND3 BIRC5 BLM BMI1 BMS1 BOLA2 BOP1 BPTF BRCA2 BRD1 BRD2 BRD3 BRD4 BRD7 BRD9 BRPF1 BRPF3 BRWD1 BRWD3 BTAF1 BTF3 BUB3 BUD13 BUD31 C2CD5 CAAP1 CALD1 CALM3 CALR CAND1 CAP1 CAP2 CAPZB CASC3 CBLL1 CBR1 CBX1 CBX2 CBX3 CBX4 CBX5 CBX8 CCAR1 CCAR2 CCDC59 CCDC88A CCDC88C CCDC9 CCN1 CCNL2 CCNT1 CCP110 CCT6A CDC16 CDC23 CDC27 CDC40 CDC42 CDC42BPA CDC5L CDC6 CDC73 CDCA5 CDCA7 CDK1 CDK12 CDK13 CDYL CEBPZ CECR2 CELF1 CENPB CENPC CENPQ CENPU CENPV CEP44 CEP70 CETN2 CFB CHAF1A CHAF1B CHD1 CHD1L CHD2 CHD3 CHD4 CHD5 CHD6 CHD7 CHD8 CHD9 CHERP CHTOP CIRBP CIRSR CIZ1 CLIC1 CLINT1 CLK2 CLK3 CLK4 CMTR1 CNBP CNN3 CNOT1 COBL COIL COL4A5 COPA COPB1 COPB2 COPE COPG1 COPRS COPZ1 CPSF1 CPSF2 CPSF3 CPSF4 CPSF6 CPSF7 CPT1A CPVL CRACD CSDE1 CSE1L CSNK2B CSRP1 CSRP2 CSTF1 CSTF2 CSTF3 CTBP1 CTBP2 CTCF CTR9 CTSV CUL4A CUL4B CWC15 CWC22 CWC25 CXXC1 DAG1 DAPK3 DBF4 DBNL DCAF7 DCD DCTN1 DCTN2 DCTN3 DCTN4 DCTN5 DCTN6 DDB1 DDOST DDX1 DDX10 DDX17 DDX18 DDX20 DDX21 DDX23 DDX24 DDX27 DDX28 DDX31 DDX3X DDX41 DDX42 DDX46 DDX47 DDX49 DDX5 DDX50 DDX51 DDX52 DDX54 DDX55 DDX56 DDX6 DEK DENR DHCR7 DHX15 DHX16 DHX30 DHX33 DHX35 DHX36 DHX37 DHX38 DHX40 DHX57 DHX8 DHX9 DIDO1 DIS3 DKC1 DMAP1 DNM2 DPM1 DPY30 DRG1 DSC2 DSC3 DSG1 DSG2 DYNC2I1 E2F6 E2F7 EBNA1BP2 EDC4 EDF1 EED EEF1A1 EEF1B2 EEF1D EEF1G EEF2 EFEMP1 EFHD2 EHMT1 EHMT2 ELAVL1 ELOA ELOB ELOC EMC10 EMC2 EMD ENY2 EP300 EP400 EPPK1 ERCC3 ERCC6 ERH ERVMER34-1 ESCO2 ESF1 ESYT1 ESYT2 ETFB EWSR1 EXD2 EXOC1 EXOC2 EXOC4 EXOC6 EZH2 FANCI FARP1 FAS FAT1 FBLL1 FBLN2 FCF1 FHL1 FKBP4 FKBP8 FLII FLNA FLNB FLNC FLOT1 FLOT2 FMNL2 FMR1 FN1 FRG1 FSCN1 FUBP1 FUBP3 FUS FXR1 FXR2 FYRD1 FYTTD1 G3BP1 G3BP2 GANAB GAR1 GCN1 GID8 GLE1 GLRX3 GLYR1 GNAI3 GNL3 GNL3L GPC1 GPC4 GPC6 GPRASP2 GRB2 GRWD1 GSTM3 GSTO1 GSTP1 GTF2I GTPBP4 GTSE1 GZF1 H1-0 H1-10 H2AC25 H2AX H2AZ2 HACD3 HAUS1 HAX1 HBB HBS1L HCFC1 HDAC1 HDAC2 HDAC6 HDX HELLS HELZ HELZ2 HERC2 HERC5 HIC2 HIRA HLTF HM13 HMGA1 HMGA2 HMGB1 HMGB2 HMGN1 HMGN2 HMGN4 HNRNPC HNRNPD HNRNPF HNRNPK HNRNPL HNRNPM HNRNPU HSD17B10 HYOU1 IGF2R IKBIP ILF2 ILF3 ILK ILKAP IMP3 IMP4 ING4 ING5 INO80 IPO5 IPO7 IPO8 IQCB1 IRS4 ISY1 ITGAM ITIH4 ITPR3 IVNS1ABP IWS1 JADE1 JADE3 JAK1 JPH1 JUN KANK2 KAT6A KAT6B KAT7 KCTD2 KCTD5 KDM1A KDM1B KDM2A KDM2B KDM5A KEAP1 KHSRP KIF11 KIF14 KIF22 KIF23 KIF2A KIF2C KIF4A KIF5B KIFC1 KLC1 KLHL7 KMT2A KMT2B KNOP1 KPNB1 KRI1 KRR1 KTN1 LARP1 LARP4 LARP7 LASP1 LBR LCORL LDHB LEMD2 LEMD3 LENG8 LEO1 LIMA1 LIN7C LLPH LMAN1 LMNA LMNB1 LMNB2 LMO7 LRCH2 LRCH3 LRWD1 LSG1 LSM12 LSM2 LSM3 LSM5 LSM6 LSM8 LTBP1 LTV1 LUC7L LUZP1 LYAR LZTS2 MACF1 MAEA MAGT1 MAK16 MAP1B MAP2 MAP4 MAP7 MARK2 MATR3 MAZ MBD1 MBD2 MBD3 MBNL1 MCM10 MCM2 MCM3 MCM3AP MCM4 MCM5 MCM6 MCM7 MCRS1 MCTS1 MDC1 MDN1 MEAF6 MECP2 MED19 MEN1 MEPCE MFAP1 MFGE8 MGST3 MICOS13 MIF MKRN2 MLEC MLF2 MLLT1 MMGT1 MMS19 MOGS MORC2 MORC3 MOV10 MPDZ MPHOSPH10 MPRIP MRE11 MRTO4 MSH2 MSH6 MSL1 MTA1 MTA2 MTA3 MTDH MTF2 MTMR1 MTREX MTX2 MYCBP MYEF2 MYH14 MYL3 MYL6 MYL6B MYLK MYO19 MYO1B MYO1C MYO1D MYO1E MYO5A MYO5B MYO5C MYO6 NAA15 NAA40 NAT10 NBN NCBP1 NCBP2 NCBP3 NCLN NDC1 NEDD8 NEFL NELFE NET1 NEXN NFXL1 NGDN NHP2 NIP7 NIPBL NKAP NKRF NKTR NLE1 NLRX1 NME2 NMT1 NOB1 NOC2L NOC3L NOC4L NOL10 NOL11 NOL12 NOL6 NOL7 NOL8 NOL9 NOLC1 NOM1 NOMO2 NONO NOP10 NOP14 NOP16 NOP53 NOP56 NOP58 NOP9 NOS1AP NPM1 NPM3 NSA2 NSD1 NSD2 NSD3 NSF NSRP1 NTPCR NUCKS1 NUDC NUDT16L1 NUDT21 NUFIP2 NUMA1 NUMB NUP35 NUP42 NUP43 NUP50 NUP54 NUP85 NUP88 NUP93 NUP98 NUSAP1 NVL NXF1 OASL ODR4 OGT ORC1 ORC2 ORC3 ORC5 OTUD4 P4HA1 P4HB PA2G4 PABPC1 PABPC4 PABPN1 PAF1 PALM2AKAP2 PALS1 PARD3 PARN PARP1 PARP12 PARP2 PATJ PATZ1 PBRM1 PCBP1 PCBP2 PCGF1 PCGF6 PCID2 PCM1 PCNA PCNP PDCD11 PDCD2 PDCD6 PDCD7 PDIA3 PDIA4 PDIA6 PDS5A PDS5B PELO PELP1 PGAM1 PGK1 PHB1 PHB2 PHC1 PHC2 PHF10 PHF14 PHF2 PHF3 PHF5A PHF6 PHF8 PHGDH PHIP PHKG2 PHRF1 PIGK PIGN PIK3R2 PITX2 PKN2 PKP2 PKP4 PLCD3 PLEC PLK1 PLOD1 PLRG1 PML PNISR PNKP PNO1 POGZ POLDIP3 POLR1C POLR1E POLR1G POLR2A POLR2B POLR2C POLR2D POLR2G POLR2I POLR2J POP1 POP4 POP7 PPIA PPID PPIE PPIG PPIH PPIL1 PPIL2 PPIL3 PPIL4 PPM1B PPM1D PPM1G PPP1CA PPP1CB PPP1R12A PPP1R3A PPP2R1A PQBP1 PRDM2 PRDX1 PRDX2 PRDX4 PRDX6 PREB PRKDC PRKRA PRMT1 PRPF19 PRPF3 PRPF31 PRPS1 PRR11 PRR12 PRR3 PSIP1 PSMD2 PSMD3 PSMD4 PSMD6 PSPC1 PTBP1 PTBP3 PTS PUF60 PUM1 PUM3 PWP1 PWP2 PYCR2 QKI QPCT QPCTL RAB10 RAB1B RAB21 RAB5B RAB5C RAB6A RAB7A RABL3 RAC1 RACK1 RAD18 RAD21 RAD50 RADX RAI1 RAI14 RALA RALY RAN RAP1A RBBP4 RBBP5 RBBP6 RBBP7 RBM10 RBM14 RBM15 RBM17 RBM19 RBM22 RBM25 RBM26 RBM27 RBM28 RBM3 RBM34 RBM39 RBM4 RBM42 RBM45 RBM5 RBM6 RBM7 RBM8A RBMX RBMX2 RBP2 RBPJ RBX1 RCC1 RCC2 RCL1 RCN1 RCN2 RCOR1 REST REXO4 RFC1 RFC2 RFC3 RFC4 RFC5 RGPD8 RHOA RIF1 RING1 RIOK1 RMDN3 RMP64 RNF40 RNPC3 RNPS1 ROCK1 RP9 RPA1 RPA2 RPF1 RPF2 RPN1 RPN2 RPP30 RPRD2 RPS19BP1 RRBP1 RRP12 RRP15 RRS1 RSBN1 RSF1 RSL24D1 RSRC1 RSRC2 RTCA RTCB RTF1 SAFB SAFB2 SAMM50 SAP18 SAP30 SAR1A SARNP SART3 SATB2 SBF1 SCAF4 SCAF8 SCAI SCFD1 SCMH1 SCML2 SCN2A SCRIB SCYL2 SDC2 SDC4 SDF2 SEC13 SELENOH SENP1 SENP2 SENP3 SET SF3A1 SF3A2 SF3A3 SF3B1 SF3B2 SF3B3 SF3B4 SF3B5 SF3B6 SFPQ SFXN1 SFXN3 SFXN4 SGO1 SGPL1 SHPRH SIN3A SKA1 SKI SKIC2 SKIC3 SKIC8 SKP1 SLIT2 SLTM SLU7 SMAP1 SMARCB1 SMC1A SMC2 SMC3 SMC4 SMC5 SMC6 SMNDC1 SMTN SMU1 SND1 SNIP1 SNRPA SNRPD1 SNRPD2 SNRPD3 SNW1 SNX9 SOAT1 SON SP110 SPAG1 SPCS2 SPCS3 SPEN SPICE1 SPIN1 SPIN3 SPIN4 SPTBN1 SPTLC2 SRBD1 SRCAP SREK1 SRP14 SRP19 SRP54 SRP68 SRP72 SRPK1 SRPK2 SRPRA SRPRB SRPX SRRM1 SRRM2 SRRT SRSF1 SRSF2 SRSF3 SRSF4 SRSF5 SRSF6 SRSF7 SRSF8 SRSF9 SS18 SSRP1 STAG2 STAU1 STAU2 STIP1 STK38 STRAP STRBP STT3B STUB1 STX12 STX7 SUGP1 SUGP2 SULF2 SUN1 SUN2 SUPT5H SUPT6H SURF6 SUZ12 SVIL SYBU SYF2 SYK SYMPK SYNE1 SYNE2 TAB1 TAB2 TAB3 TADA3 TAF12 TAF15 TAF1B TAF1C TAF1D TAF3 TAF4 TAF7 TAOK2 TARBP2 TASOR TBCB TBL2 TBL3 TBP TCF20 TCF25 TDRD3 TECR TENT4B TERF2 TES TEX10 TFCP2 TFDP1 THOC1 THOC2 THOC3 THOC5 THOC6 THOC7 TIAL1 TJP2 TMCO1 TMOD1 TMOD2 TMOD3 TMTC3 TNPO1 TOE1 TOM1 TONSL TOP1 TOP2A TOP2B TP53 TPM1 TPM3 TPM4 TPR TPX2 TRA2A TRA2B TRAM1 TRAPPC14 TRIM21 TRIM28 TRIM71 TRIP12 TRIP4 TRMT1L TRRAP TSR1 TTF2 TTK TUT7 TWF1 TWF2 U2AF2 U2SURP UBA1 UBE2M UBE2N UBL5 UBN1 UBN2 UBQLN2 UBTF UCHL1 UFL1 UHRF1 UMPS UPF1 URB2 USP9X UTP11 UTP15 UTP18 UTP20 UTP23 UTP25 UTP3 UTP4 UTP6 VAMP3 VAPA VAPB VAT1 VCAN VDAC1 VDAC2 VDAC3 VPS4A VPS72 VRK2 VRK3 VTI1B WAPL WBP11 WDR1 WDR12 WDR18 WDR3 WDR33 WDR36 WDR43 WDR46 WDR5 WDR55 WDR6 WDR70 WDR74 WDR75 WDR76 WDR77 WDR82 WIZ XAB2 XPC XPO1 XRCC1 XRCC5 XRCC6 XRN2 YLPM1 YPEL5 ZBED4 ZBTB2 ZBTB5 ZC3H8 ZCRB1 ZDBF2 ZFHX3 ZFP62 ZFP91 ZFR ZFY ZMYM1 ZMYM2 ZMYM3 ZMYM4 ZNF146 ZNF22 ZNF24 ZNF48 ZYX ZZZ3
Column: FSB2-39-e70632-s002.xlsx-CHD2C-Gene_Name

Genes (1476): AAAS AAR2 AATF ABCD3 ABCE1 ABCF1 ABCF2 ABCF3 ABT1 ACAA1 ACACA ACBD3 ACLY ACOT8 ACSL3 ACTN1 ADAR ADD1 ADD2 ADH5 ADNP ADNP2 AFAP1 AFF4 AGAP3 AGL AGO2 AGPS AGRN AHCTF1 AHCY AHDC1 AIF1L AIMP1 AIMP2 AKAP8 ALDH18A1 ALDOA ALG13 ALMS1 AMOT ANAPC10 ANAPC16 ANAPC5 ANK3 ANLN ANXA2 ANXA6 AP1M1 AP2A1 AP2A2 AP2B1 AP2M1 AP2S1 AP3B1 AP3D1 AP3M1 AP3S1 AP3S2 APEX1 API5 APLP2 APOBEC3H AQR ARCN1 ARF1 ARF4 ARID2 ARL6IP5 ARPC2 ARPC3 ARPC4 ARRB2 ASCC1 ASCC2 ASCC3 ASF1A ASH2L ASPH ATAD1 ATAD5 ATF3 ATM ATRX ATXN10 ATXN2 AUP1 AURKAIP1 AURKB B3GALT4 BACC1 BAG2 BAG3 BAHD1 BANF1 BARD1 BAZ2A BAZ2B BBX BCAP31 BCAS2 BCCIP BCL7C BCOR BEND3 BEND7 BIRC5 BLM BMI1 BMS1 BOLA2 BRCA1 BRCA2 BRD1 BRD3 BRD4 BRD7 BRD8 BRD9 BRPF1 BRPF3 BRWD1 BRWD3 BTAF1 BTF3 BUB3 BUD13 BUD31 C19orf53 C2CD5 CAAP1 CALD1 CALR CALU CAND1 CAND2 CAP1 CAP2 CAPZB CBLL1 CBR1 CBX1 CBX4 CBX8 CCAR1 CCAR2 CCDC59 CCDC88A CCDC88C CCDC9 CCN1 CCN6 CCNB1 CCNK CCNL1 CCNL2 CCNT1 CCP110 CCT6A CDC16 CDC20 CDC23 CDC27 CDC37 CDC40 CDC42 CDC42BPA CDC42BPB CDC5L CDC6 CDC7 CDC73 CDCA2 CDCA5 CDCA7 CDK1 CDK12 CDK13 CDK4 CDK9 CDYL CEBPZ CECR2 CELF1 CENPB CENPC CENPQ CENPU CENPV CEP44 CEP70 CEP85 CETN2 CFB CHAF1A CHAF1B CHD1 CHD1L CHD2 CHD3 CHD4 CHD5 CHD6 CHD7 CHD8 CHD9 CHERP CHID1 CHTOP CINP CIRBP CIRSR CISD1 CIZ1 CLIC1 CLIC4 CLINT1 CLK1 CLK2 CLK3 CLK4 CLPB CMTR1 CNBP CNN3 CNOT1 CNOT2 CNOT3 CNOT7 CNOT9 COBL COIL COL4A5 COPA COPB1 COPB2 COPG1 COPG2 COPRS COPS4 COPZ1 CORO7 CPNE1 CPNE3 CPSF1 CPSF2 CPSF3 CPSF4 CPSF6 CPSF7 CPT1A CPVL CRACD CSDE1 CSE1L CSN2 CSNK2B CSRP1 CSRP2 CSTF1 CSTF2 CSTF3 CTBP1 CTBP2 CTCF CTR9 CTSV CUL3 CUL4A CUL4B CWC15 CWC22 CWC25 CWC27 CWF19L1 CXXC1 DACH1 DAG1 DAPK3 DAXX DBF4 DBNL DCAF1 DCAF7 DCD DCLK1 DCP1B DCTN1 DCTN2 DCTN3 DCTN4 DCTN5 DCTN6 DCUN1D5 DDB1 DDOST DDX1 DDX10 DDX17 DDX20 DDX23 DDX24 DDX27 DDX28 DDX31 DDX3X DDX41 DDX42 DDX46 DDX47 DDX49 DDX5 DDX50 DDX51 DDX52 DDX54 DDX55 DDX56 DDX6 DEK DENR DHCR7 DHX15 DHX16 DHX29 DHX33 DHX35 DHX36 DHX37 DHX38 DHX40 DHX57 DHX8 DHX9 DIDO1 DKC1 DLG3 DMAP1 DNM2 DPM1 DPY30 DR1 DRG1 DRG2 DSC2 DSC3 DSG1 DSG2 DTX3L DUS3L DYNC2I1 DYNC2I2 DZIP3 E2F6 E2F7 EBNA1BP2 EDC4 EDF1 EED EEF1A1 EEF1B2 EEF1D EEF1G EEF2 EEFSEC EFEMP1 EFHD2 EHD4 EHMT1 EHMT2 EI24 ELAVL1 ELOA ELOB ELOC ELP1 EMC1 EMC10 EMC2 EMC7 EMC8 EMD ENAH ENY2 EP300 EP400 EPPK1 EPS8 ERCC2 ERCC3 ERCC6 ERVMER34-1 ESCO2 ESF1 ESRP2 ESRRA ESS2 ESYT1 ESYT2 ETFB EWSR1 EXD2 EXOC1 EXOC2 EXOC4 EXOC6 EXOC7 EXOC8 FABP5 FAF2 FANCI FARP1 FAS FAT1 FBLL1 FBLN2 FBXW11 FCF1 FEN1 FHL1 FIG4 FKBP3 FKBP4 FKBP8 FLII FLNA FLNB FLNC FLOT1 FMNL2 FMOD FMR1 FN1 FRG1 FSCN1 FUBP1 FUBP3 FUS FXR1 FXR2 FYRD1 FYTTD1 G3BP1 G3BP2 GALK1 GANAB GAR1 GATD1 GCN1 GFPT1 GID8 GLE1 GLRX3 GNA11 GNA13 GNAI1 GNAI2 GNAI3 GNL3 GNL3L GOPC GOSR1 GPC1 GPC4 GPC6 GPKOW GPRASP2 GRB2 GRSF1 GRWD1 GSTM3 GSTO1 GSTP1 GTF2B GTF2I GTPBP4 GTSE1 GYS1 GZF1 H1-0 H1-10 H2AC25 H2AX H2AZ2 HACD3 HAUS1 HAX1 HBB HBS1L HCFC1 HDAC1 HDAC2 HDAC6 HDGF HDX HELLS HELZ HELZ2 HERC2 HERC5 HIC2 HIRA HK1 HLTF HMGA1 HMGA2 HMGB1 HMGB2 HMGN1 HMGN2 HMGN3 HMGN4 HMOX2 HNRNPC HNRNPD HNRNPF HNRNPK HNRNPL HNRNPM HNRNPR HNRNPU HPRT1 HSD17B10 HSDL2 HUWE1 HYOU1 ICE1 IGF2R IKBIP IKBKG ILF2 ILF3 ILK ILKAP IMP3 IMP4 ING4 ING5 INO80 INTS12 INTS5 IPO4 IPO5 IPO7 IPO8 IQCB1 IRS4 ITGAM ITIH4 ITPR3 IVNS1ABP JADE1 JADE3 JAK1 JPH1 JUN KANK1 KANK2 KAT2A KAT5 KAT6A KAT6B KCTD2 KCTD5 KDM1A KDM1B KDM2A KDM2B KDM5A KDM5B KEAP1 KHSRP KIF11 KIF14 KIF22 KIF23 KIF27 KIF2A KIF2C KIF4A KIF5B KIN KLC1 KLHL7 KMT2A KMT2B KNOP1 KPNB1 KPRP KRI1 KTN1 LAMA3 LARP1 LARP4 LASP1 LBR LCORL LDHA LDHB LEMD2 LEMD3 LENG8 LEO1 LIMA1 LIMS1 LIN7C LLPH LMAN1 LMAN2 LMNB1 LMO7 LOXL1 LRCH2 LRCH3 LRIF1 LRWD1 LSG1 LSM10 LSM11 LSM12 LSM2 LSM3 LSM4 LSM5 LSM6 LSM7 LSM8 LTBP1 LTN1 LTV1 LUC7L LUZP1 LYAR LZTS2 MACF1 MAEA MAGT1 MAK16 MAP1B MAP2 MAP4 MAP7 MAP9 MARK2 MARK3 MATR3 MAX MAZ MBD1 MBD2 MBD3 MBD4 MBNL1 MCM10 MCM2 MCM3 MCM3AP MCM4 MCM5 MCM6 MCM7 MCRS1 MCTS1 MDC1 MDN1 MEAF6 MECP2 MED14 MED17 MED19 MED4 MEN1 MEPCE MFAP1 MFGE8 MGAT1 MGST1 MGST3 MICOS13 MIF MISP3 MKLN1 MKRN2 MLEC MLF1 MLF2 MLH1 MLLT1 MLLT3 MMGT1 MMS19 MOB2 MOGS MORC2 MORC3 MORC4 MPDZ MPHOSPH10 MPRIP MRE11 MRGBP MRTO4 MSH2 MSH3 MSH6 MSI2 MSL1 MTA1 MTA2 MTA3 MTCL2 MTDH MTF2 MTMR1 MTPN MTREX MTX1 MTX2 MYCBP MYEF2 MYH14 MYL3 MYL6 MYL6B MYLK MYO19 MYO1B MYO1C MYO1D MYO1E MYO5A MYO5B MYO5C MYO6 MZT2A NAA10 NAA15 NAA40 NACC1 NASP NBN NCBP3 NCLN NCOR1 NDC1 NDE1 NDNF NEDD8 NEFL NELFA NELFE NET1 NEXN NF1 NFIL3 NFXL1 NGDN NHP2 NIP7 NIPBL NKAP NKRF NKTR NLE1 NLRX1 NME2 NMT1 NOB1 NOC2L NOC3L NOC4L NOL10 NOL12 NOL6 NOL7 NOL8 NOL9 NOLC1 NOM1 NOMO2 NONO NOP10 NOP14 NOP16 NOP56 NOP58 NOP9 NOS1AP NOSIP NPM1 NPM3 NQO2 NSD1 NSD2 NSD3 NSF NSMCE3 NSMCE4A NSRP1 NTPCR NUB1 NUCKS1 NUDC NUDT16L1 NUDT21 NUFIP2 NUMA1 NUMB NUP35 NUP37 NUP42 NUP43 NUP50 NUP54 NUP62 NUP85 NUP88 NUP93 NUP98 NUSAP1 NVL NXF1 OASL OCRL ODR4 OGT OLA1 ORC1 ORC2 ORC3 ORC5 OTUD4 OXSR1 P4HA1 P4HB PA2G4 PABPC1 PABPC3 PABPC4 PAF1 PALB2 PALLD PALM2AKAP2 PALS1 PARD3 PARN PARP12 PARP2 PATJ PATZ1 PAWR PCBP1 PCBP2 PCF11 PCGF1 PCGF6 PCID2 PCM1 PCNA PCNP PCNT PDCD11 PDCD2 PDCD5 PDCD6 PDCD7 PDGFA PDIA3 PDIA4 PDIA5 PDIA6 PDS5A PDS5B PEAK1 PELO PGAM1 PGK1 PHB1 PHB2 PHC1 PHC2 PHF10 PHF14 PHF2 PHF3 PHF5A PHF6 PHF8 PHGDH PHKG2 PHRF1 PI4KA PIGK PIGN PIK3R2 PIN1 PITX2 PKN2 PKN3 PKP2 PKP4 PLCD3 PLEC PLK1 PLOD1 PLOD3 PLRG1 PML PNISR PNKP PNMA2 PNO1 POGZ POLDIP3 POLR1C POLR1D POLR1E POLR1F POLR1G POLR2B POLR2C POLR2D POLR2G POLR2I POLR2J POP1 POP4 POP7 PPIA PPIB PPID PPIE PPIH PPIL1 PPIL2 PPIL3 PPIL4 PPM1B PPM1D PPM1G PPP1CA PPP1CB PPP1R12A PPP1R3A PPP2R1A PPP5C PPP6R1 PPWD1 PQBP1 PRDM2 PRDX1 PRDX2 PRDX4 PRDX6 PREB PRKDC PRKRA PRMT1 PRPF19 PRPF3 PRPF31 PRPS1 PRR11 PRR12 PRR14 PRR3 PSMD1 PSMD2 PSMD3 PSMD4 PSMD6 PSMD7 PSMD8 PSME3 PSPC1 PTBP1 PTBP3 PTMA PTPRF PTS PUF60 PUM1 PUM3 PURA PWP1 PWP2 PYCR2 QKI QPCT QPCTL RAB10 RAB13 RAB14 RAB1A RAB1B RAB21 RAB2A RAB32 RAB5B RAB5C RAB6A RAB7A RAB9A RABL3 RAC1 RACK1 RAD18 RAD21 RAD50 RAD51 RADX RAF1 RAI1 RAI14 RALA RALY RAN RAP1A RAP2C RBBP4 RBBP5 RBBP6 RBBP7 RBM10 RBM14 RBM17 RBM19 RBM22 RBM23 RBM25 RBM26 RBM27 RBM28 RBM3 RBM34 RBM39 RBM4 RBM42 RBM45 RBM4B RBM5 RBM6 RBM7 RBMX RBP2 RBPJ RBX1 RCC1 RCC2 RCL1 RCN1 RCN2 RCOR1 RECQL5 REST REXO4 RFC1 RFC2 RFC3 RFC4 RFC5 RGPD5 RGPD8 RHEB RHOA RIF1 RING1 RIOK1 RIOK3 RIPK1 RLF RMDN3 RMND1 RMP64 RNF40 RNF6 RNPC3 ROCK1 RP9 RPA1 RPA2 RPF1 RPF2 RPN1 RPN2 RPP14 RPP30 RPP40 RPRD2 RPS19BP1 RRBP1 RREB1 RRN3 RRP12 RRP15 RRS1 RSBN1 RSF1 RSL24D1 RSRC1 RSRC2 RSU1 RTCA RTCB RTF1 RTF2 RTN4 SACM1L SAFB SAFB2 SAMM50 SAP18 SAP30 SAR1A SARNP SART3 SATB2 SAV1 SBDS SBF1 SCAF4 SCAF8 SCAI SCFD1 SCMH1 SCML2 SCN2A SCRIB SCRN1 SCYL2 SDC2 SDC4 SDF2 SEC13 SEC63 SELENOH SENP1 SENP2 SENP3 SENP6 SENP7 SET SETD2 SF3A1 SF3A2 SF3A3 SF3B1 SF3B2 SF3B3 SF3B6 SFPQ SFXN1 SFXN2 SFXN3 SFXN4 SGF29 SGO1 SGO2 SGPL1 SHPRH SIN3A SKA1 SKI SKIC2 SKIC3 SKIC8 SKP1 SLF1 SLF2 SLIT2 SLK SLU7 SMAD9 SMAP1 SMARCB1 SMC1A SMC2 SMC3 SMC4 SMC5 SMC6 SMG6 SMG9 SMNDC1 SMTN SMU1 SND1 SNIP1 SNRPA SNRPD2 SNRPD3 SNW1 SNX5 SNX6 SNX9 SOAT1 SON SP110 SPAG1 SPC24 SPCS2 SPCS3 SPICE1 SPIN1 SPIN3 SPIN4 SPTBN1 SPTLC2 SRBD1 SRCAP SREK1 SRP14 SRP19 SRP54 SRP68 SRP72 SRPK1 SRPK2 SRPRA SRPRB SRPX SRRM2 SRRT SRSF1 SRSF2 SRSF3 SRSF4 SRSF5 SRSF6 SRSF8 SS18 SSRP1 STAG1 STAG2 STAT1 STAU1 STAU2 STBD1 STIP1 STK26 STK38 STOM STRAP STRBP STT3A STT3B STUB1 STX12 STX5 STX7 STX8 SUGP1 SUGP2 SULF2 SUN1 SUN2 SUPT4H1 SUPT5H SUPT6H SURF6 SUZ12 SVIL SYBU SYF2 SYK SYMPK SYNE1 SYNE2 TAB1 TAB2 TAB3 TADA3 TAF1 TAF10 TAF12 TAF15 TAF1A TAF1B TAF1C TAF1D TAF2 TAF3 TAF4 TAF5 TAF6 TAF6L TAF7 TAF9B TAOK2 TARBP2 TASOR TBCE TBL2 TBL3 TBP TC2N TCF20 TCF25 TDRD3 TDRKH TECR TENT2 TENT4B TERF2 TES TEX10 TFCP2 TFDP1 THOC1 THOC2 THOC3 THOC5 THOC6 THOC7 TIA1 TIAL1 TICRR TJP2 TKT TMCO1 TMED7 TMED9 TMOD1 TMOD2 TMOD3 TMTC3 TNPO1 TOE1 TOM1 TONSL TOP1 TOP2A TOP2B TP53 TPM1 TPM3 TPM4 TPR TPX2 TRA2A TRA2B TRAF4 TRAM1 TRAPPC14 TRIM21 TRIM28 TRIM4 TRIM6 TRIM71 TRIP4 TRIR TRMT1L TRRAP TSPO TSR1 TTC14 TTF1 TTF2 TTK TUT7 TWF1 TWF2 TXLNA U2SURP UACA UBA1 UBA5 UBAC2 UBE2M UBE2N UBE2S UBL5 UBN1 UBN2 UBQLN2 UBTF UCHL1 UFL1 UFM1 UHRF1 UHRF2 UIMC1 UMPS UPF1 URB2 USP9X UTP11 UTP15 UTP18 UTP20 UTP23 UTP25 UTP4 UTP6 VAMP3 VAPA VAPB VAT1 VCAN VDAC1 VDAC2 VDAC3 VEZF1 VPS16 VPS4A VPS72 VPS8 VRK1 VRK2 VRK3 VTA1 VTI1B WAC WAPL WBP11 WDHD1 WDR1 WDR12 WDR18 WDR26 WDR3 WDR33 WDR36 WDR43 WDR46 WDR48 WDR5 WDR55 WDR6 WDR70 WDR74 WDR75 WDR76 WDR77 WDR82 WDR83 WIZ WRN XIRP2 XPC XPO1 XPO5 XPR1 XRCC1 XRCC5 XRCC6 XRN1 XRN2 YLPM1 YPEL5 ZBED4 ZBTB2 ZBTB5 ZBTB9 ZC3H4 ZC3H6 ZC3H8 ZFHX3 ZFHX4 ZFP3 ZFP62 ZFP91 ZFR ZFY ZMAT5 ZMYM1 ZMYM2 ZMYM3 ZNF146 ZNF22 ZNF24 ZNF48 ZNF8 ZW10 ZYX ZZZ3
Column: FSB2-39-e70632-s002.xlsx-CHD3C-Gene_Name

Genes (1537): AAAS AAR2 AATF ABCD3 ABCE1 ABCF1 ABCF2 ABCF3 ABT1 ACAA1 ACACA ACBD3 ACLY ACOT8 ACSL3 ADAR ADD1 ADD2 ADH5 ADNP ADNP2 AFAP1 AFF4 AGAP3 AGL AGO2 AGPS AGRN AHCTF1 AHCY AHDC1 AIF1L AIMP1 AIMP2 AKAP8 ALDH18A1 ALDOA ALG13 ALMS1 ALYREF AMOT ANAPC10 ANAPC16 ANAPC5 ANK3 ANLN ANXA2 ANXA6 AP1M1 AP2A1 AP2A2 AP2B1 AP2M1 AP2S1 AP3B1 AP3D1 AP3M1 AP3S1 AP3S2 APEX1 API5 APLP2 APOBEC3H AQR ARCN1 ARF1 ARF4 ARID2 ARL6IP5 ARPC2 ARPC3 ARPC4 ARRB2 ASCC1 ASCC2 ASCC3 ASF1A ASH2L ASPH ATAD1 ATAD5 ATF3 ATM ATRX ATXN10 ATXN2 AUP1 AURKAIP1 AURKB B3GALT4 BACC1 BAG2 BAG3 BAHD1 BANF1 BARD1 BAZ1A BAZ1B BAZ2A BAZ2B BBX BCAP31 BCAS2 BCCIP BCL7C BCOR BEND3 BEND7 BIRC5 BLM BMI1 BMS1 BOLA2 BOP1 BPTF BRCA1 BRCA2 BRD1 BRD2 BRD3 BRD4 BRD7 BRD8 BRD9 BRPF1 BRPF3 BRWD1 BRWD3 BTAF1 BTF3 BUB3 BUD13 BUD31 C19orf53 C2CD5 CAAP1 CALD1 CALM3 CALR CALU CAND1 CAND2 CAP1 CAP2 CAPZB CASC3 CBLL1 CBR1 CBX1 CBX2 CBX3 CBX4 CBX5 CBX8 CCAR1 CCAR2 CCDC59 CCDC88A CCDC88C CCDC9 CCN1 CCN6 CCNB1 CCNK CCNL1 CCNL2 CCNT1 CCP110 CCT6A CDC16 CDC20 CDC23 CDC27 CDC37 CDC40 CDC42 CDC42BPA CDC42BPB CDC5L CDC6 CDC7 CDC73 CDCA2 CDCA5 CDCA7 CDK1 CDK12 CDK13 CDK4 CDK9 CDYL CEBPZ CECR2 CELF1 CENPB CENPC CENPQ CENPU CENPV CEP44 CEP70 CEP85 CETN2 CFB CHAF1A CHAF1B CHD1 CHD1L CHD2 CHD3 CHD4 CHD5 CHD6 CHD7 CHD8 CHD9 CHERP CHID1 CHTOP CINP CIRBP CIRSR CISD1 CIZ1 CLIC1 CLIC4 CLINT1 CLK1 CLK2 CLK3 CLK4 CLPB CMTR1 CNBP CNN3 CNOT1 CNOT2 CNOT3 CNOT7 CNOT9 COBL COIL COL4A5 COPA COPB1 COPB2 COPE COPG1 COPG2 COPRS COPS4 COPZ1 CORO7 CPNE1 CPNE3 CPSF1 CPSF2 CPSF3 CPSF4 CPSF6 CPSF7 CPT1A CPVL CRACD CSDE1 CSE1L CSN2 CSNK2B CSRP1 CSRP2 CSTF1 CSTF2 CSTF3 CTBP1 CTBP2 CTCF CTR9 CTSV CUL3 CUL4A CUL4B CWC15 CWC22 CWC25 CWC27 CWF19L1 CXXC1 DACH1 DAG1 DAPK3 DAXX DBF4 DBNL DCAF1 DCAF7 DCD DCLK1 DCP1B DCTN1 DCTN2 DCTN3 DCTN4 DCTN5 DCTN6 DCUN1D5 DDB1 DDOST DDX1 DDX10 DDX17 DDX18 DDX20 DDX21 DDX23 DDX24 DDX27 DDX28 DDX31 DDX3X DDX41 DDX42 DDX46 DDX47 DDX49 DDX5 DDX50 DDX51 DDX52 DDX54 DDX55 DDX56 DDX6 DEK DENR DHCR7 DHX15 DHX16 DHX29 DHX30 DHX33 DHX35 DHX36 DHX37 DHX38 DHX40 DHX57 DHX8 DHX9 DIDO1 DIS3 DKC1 DLG3 DMAP1 DNM2 DPM1 DPY30 DR1 DRG1 DRG2 DSC2 DSC3 DSG1 DSG2 DTX3L DUS3L DYNC2I1 DYNC2I2 DZIP3 E2F6 E2F7 EBNA1BP2 EDC4 EDF1 EED EEF1A1 EEF1B2 EEF1D EEF1G EEF2 EEFSEC EFEMP1 EFHD2 EHD4 EHMT1 EHMT2 EI24 ELAVL1 ELOA ELOB ELOC ELP1 EMC1 EMC10 EMC2 EMC7 EMC8 EMD ENAH ENY2 EP300 EP400 EPPK1 EPS8 ERCC2 ERCC3 ERCC6 ERH ERVMER34-1 ESCO2 ESF1 ESRP2 ESRRA ESS2 ESYT1 ESYT2 ETFB EWSR1 EXD2 EXOC1 EXOC2 EXOC4 EXOC6 EXOC7 EXOC8 EZH2 FABP5 FAF2 FANCI FARP1 FAS FAT1 FBLL1 FBLN2 FBXW11 FCF1 FEN1 FHL1 FIG4 FKBP3 FKBP4 FKBP8 FLNA FLNB FLNC FLOT1 FLOT2 FMNL2 FMOD FMR1 FN1 FRG1 FSCN1 FUBP1 FUBP3 FUS FXR1 FXR2 FYRD1 FYTTD1 G3BP1 G3BP2 GALK1 GANAB GAR1 GATD1 GCN1 GFPT1 GID8 GLE1 GLRX3 GLYR1 GNA11 GNA13 GNAI1 GNAI2 GNAI3 GNL3 GNL3L GOPC GOSR1 GPC1 GPC4 GPC6 GPKOW GPRASP2 GRB2 GRSF1 GRWD1 GSTM3 GSTO1 GSTP1 GTF2B GTF2I GTPBP4 GTSE1 GYS1 GZF1 H1-0 H1-10 H2AC25 H2AX H2AZ2 HACD3 HAUS1 HAX1 HBB HBS1L HCFC1 HDAC1 HDAC2 HDAC6 HDGF HDX HELLS HELZ HELZ2 HERC2 HERC5 HIC2 HIRA HK1 HLTF HM13 HMGA1 HMGA2 HMGB1 HMGB2 HMGN1 HMGN2 HMGN3 HMGN4 HMOX2 HNRNPC HNRNPD HNRNPF HNRNPK HNRNPL HNRNPM HNRNPR HNRNPU HPRT1 HSD17B10 HSDL2 HUWE1 HYOU1 ICE1 IGF2R IKBIP IKBKG ILF2 ILF3 ILK ILKAP IMP3 IMP4 ING4 ING5 INO80 INTS12 INTS5 IPO4 IPO5 IPO7 IPO8 IQCB1 IRS4 ISY1 ITGAM ITIH4 ITPR3 IVNS1ABP IWS1 JADE1 JADE3 JAK1 JPH1 JUN KANK1 KANK2 KAT2A KAT5 KAT6A KAT6B KAT7 KCTD2 KCTD5 KDM1A KDM1B KDM2A KDM2B KDM5A KDM5B KEAP1 KHSRP KIF11 KIF14 KIF22 KIF23 KIF27 KIF2A KIF2C KIF4A KIF5B KIFC1 KIN KLC1 KLHL7 KMT2A KMT2B KNOP1 KPNB1 KPRP KRI1 KRR1 KTN1 LAMA3 LARP1 LARP4 LARP7 LASP1 LBR LCORL LDHA LDHB LEMD2 LEMD3 LENG8 LEO1 LIMA1 LIMS1 LIN7C LLPH LMAN1 LMAN2 LMNA LMNB1 LMNB2 LMO7 LOXL1 LRCH2 LRCH3 LRIF1 LRWD1 LSG1 LSM10 LSM11 LSM12 LSM2 LSM3 LSM4 LSM5 LSM6 LSM7 LSM8 LTBP1 LTN1 LTV1 LUC7L LUZP1 LYAR LZTS2 MACF1 MAEA MAGT1 MAK16 MAP1B MAP2 MAP4 MAP7 MAP9 MARK2 MARK3 MATR3 MAX MAZ MBD1 MBD2 MBD3 MBD4 MBNL1 MCM10 MCM2 MCM3 MCM3AP MCM4 MCM5 MCM6 MCM7 MCRS1 MCTS1 MDC1 MDN1 MEAF6 MECP2 MED14 MED17 MED19 MED4 MEN1 MEPCE MFAP1 MFGE8 MGAT1 MGST1 MGST3 MICOS13 MIF MISP3 MKLN1 MKRN2 MLEC MLF1 MLF2 MLH1 MLLT1 MLLT3 MMGT1 MMS19 MOB2 MOGS MORC2 MORC3 MORC4 MOV10 MPDZ MPHOSPH10 MPRIP MRE11 MRGBP MRTO4 MSH2 MSH3 MSH6 MSI2 MSL1 MTA1 MTA2 MTA3 MTCL2 MTDH MTF2 MTMR1 MTPN MTREX MTX1 MTX2 MYCBP MYEF2 MYL3 MYL6 MYL6B MYLK MYO19 MYO1B MYO1C MYO1D MYO1E MYO5A MYO5B MYO5C MYO6 MZT2A NAA10 NAA15 NAA40 NACC1 NASP NAT10 NBN NCBP1 NCBP2 NCBP3 NCLN NCOR1 NDC1 NDE1 NDNF NEDD8 NEFL NELFA NELFE NET1 NEXN NF1 NFIL3 NFXL1 NGDN NHP2 NIP7 NIPBL NKAP NKRF NKTR NLE1 NLRX1 NME2 NMT1 NOB1 NOC2L NOC3L NOC4L NOL10 NOL11 NOL12 NOL6 NOL7 NOL8 NOL9 NOLC1 NOM1 NOMO2 NONO NOP10 NOP14 NOP16 NOP53 NOP56 NOP58 NOP9 NOS1AP NOSIP NPM1 NPM3 NQO2 NSA2 NSD1 NSD2 NSD3 NSF NSMCE3 NSMCE4A NSRP1 NTPCR NUB1 NUCKS1 NUDC NUDT16L1 NUDT21 NUFIP2 NUMA1 NUMB NUP35 NUP37 NUP42 NUP43 NUP50 NUP54 NUP62 NUP85 NUP88 NUP93 NUP98 NUSAP1 NVL NXF1 OASL OCRL ODR4 OGT OLA1 ORC1 ORC2 ORC3 ORC5 OTUD4 OXSR1 P4HA1 P4HB PA2G4 PABPC1 PABPC3 PABPC4 PABPN1 PAF1 PALB2 PALLD PALM2AKAP2 PALS1 PARD3 PARN PARP1 PARP12 PARP2 PATJ PATZ1 PAWR PBRM1 PCBP1 PCBP2 PCF11 PCGF1 PCGF6 PCID2 PCM1 PCNA PCNP PCNT PDCD11 PDCD2 PDCD5 PDCD6 PDCD7 PDGFA PDIA3 PDIA4 PDIA5 PDIA6 PDS5A PDS5B PEAK1 PELO PELP1 PGAM1 PGK1 PHB1 PHB2 PHC1 PHC2 PHF10 PHF14 PHF2 PHF3 PHF5A PHF6 PHF8 PHGDH PHIP PHKG2 PHRF1 PI4KA PIGK PIGN PIK3R2 PIN1 PITX2 PKN2 PKN3 PKP2 PKP4 PLCD3 PLEC PLK1 PLOD1 PLOD3 PLRG1 PML PNISR PNKP PNMA2 PNO1 POGZ POLDIP3 POLR1C POLR1D POLR1E POLR1F POLR1G POLR2A POLR2B POLR2C POLR2D POLR2G POLR2I POLR2J POP1 POP4 POP7 PPIA PPIB PPID PPIE PPIG PPIH PPIL1 PPIL2 PPIL3 PPIL4 PPM1B PPM1D PPM1G PPP1CA PPP1CB PPP1R12A PPP1R3A PPP2R1A PPP5C PPP6R1 PPWD1 PQBP1 PRDM2 PRDX1 PRDX2 PRDX4 PRDX6 PREB PRKDC PRKRA PRMT1 PRPF19 PRPF3 PRPF31 PRPS1 PRR11 PRR12 PRR14 PRR3 PSIP1 PSMD1 PSMD2 PSMD3 PSMD4 PSMD6 PSMD7 PSMD8 PSME3 PSPC1 PTBP1 PTBP3 PTMA PTPRF PTS PUF60 PUM1 PUM3 PURA PWP1 PWP2 PYCR2 QKI QPCT QPCTL RAB10 RAB13 RAB14 RAB1A RAB1B RAB21 RAB2A RAB32 RAB5B RAB5C RAB6A RAB7A RAB9A RABL3 RAC1 RACK1 RAD18 RAD21 RAD50 RAD51 RADX RAF1 RAI1 RAI14 RALA RALY RAN RAP1A RAP2C RBBP4 RBBP5 RBBP6 RBBP7 RBM10 RBM14 RBM15 RBM17 RBM19 RBM22 RBM23 RBM25 RBM26 RBM27 RBM28 RBM3 RBM34 RBM39 RBM4 RBM42 RBM45 RBM4B RBM5 RBM6 RBM7 RBM8A RBMX RBMX2 RBP2 RBPJ RBX1 RCC1 RCC2 RCL1 RCN1 RCN2 RCOR1 RECQL5 REST REXO4 RFC1 RFC2 RFC3 RFC4 RFC5 RGPD5 RGPD8 RHEB RHOA RIF1 RING1 RIOK1 RIOK3 RIPK1 RLF RMDN3 RMND1 RMP64 RNF40 RNF6 RNPC3 RNPS1 ROCK1 RP9 RPA1 RPA2 RPF1 RPF2 RPN1 RPN2 RPP14 RPP30 RPP40 RPRD2 RPS19BP1 RRBP1 RREB1 RRN3 RRP12 RRP15 RRS1 RSBN1 RSF1 RSL24D1 RSRC1 RSRC2 RSU1 RTCA RTCB RTF1 RTF2 RTN4 SACM1L SAFB SAFB2 SAMM50 SAP18 SAP30 SAR1A SARNP SART3 SATB2 SAV1 SBDS SBF1 SCAF4 SCAF8 SCAI SCFD1 SCMH1 SCML2 SCN2A SCRIB SCRN1 SCYL2 SDC2 SDC4 SDF2 SEC13 SEC63 SELENOH SENP1 SENP2 SENP3 SENP6 SENP7 SET SETD2 SF3A1 SF3A2 SF3A3 SF3B1 SF3B2 SF3B3 SF3B4 SF3B5 SF3B6 SFPQ SFXN1 SFXN2 SFXN3 SFXN4 SGF29 SGO1 SGO2 SGPL1 SHPRH SIN3A SKA1 SKI SKIC2 SKIC3 SKIC8 SKP1 SLF1 SLF2 SLIT2 SLK SLTM SLU7 SMAD9 SMAP1 SMARCB1 SMC1A SMC2 SMC3 SMC4 SMC5 SMC6 SMG6 SMG9 SMNDC1 SMTN SMU1 SND1 SNIP1 SNRPA SNRPD1 SNRPD2 SNRPD3 SNW1 SNX5 SNX6 SNX9 SOAT1 SON SP110 SPAG1 SPC24 SPCS2 SPCS3 SPEN SPICE1 SPIN1 SPIN3 SPIN4 SPTBN1 SPTLC2 SRBD1 SRCAP SREK1 SRP14 SRP19 SRP54 SRP68 SRP72 SRPK1 SRPK2 SRPRA SRPRB SRPX SRRM1 SRRM2 SRRT SRSF1 SRSF2 SRSF3 SRSF4 SRSF5 SRSF6 SRSF7 SRSF8 SRSF9 SS18 SSRP1 STAG1 STAG2 STAT1 STAU1 STAU2 STBD1 STIP1 STK26 STK38 STOM STRAP STRBP STT3A STT3B STUB1 STX12 STX5 STX7 STX8 SUGP1 SUGP2 SULF2 SUN1 SUN2 SUPT4H1 SUPT5H SUPT6H SURF6 SUZ12 SVIL SYBU SYF2 SYK SYMPK SYNE1 SYNE2 TAB1 TAB2 TAB3 TADA3 TAF1 TAF10 TAF12 TAF15 TAF1A TAF1B TAF1C TAF1D TAF2 TAF3 TAF4 TAF5 TAF6 TAF6L TAF7 TAF9B TAOK2 TARBP2 TASOR TBCB TBCE TBL2 TBL3 TBP TC2N TCF20 TCF25 TDRD3 TDRKH TECR TENT2 TENT4B TERF2 TES TEX10 TFCP2 TFDP1 THOC1 THOC2 THOC3 THOC5 THOC6 THOC7 TIA1 TIAL1 TICRR TJP2 TKT TMCO1 TMED7 TMED9 TMOD1 TMOD2 TMOD3 TMTC3 TNPO1 TOE1 TOM1 TONSL TOP1 TOP2A TOP2B TP53 TPM1 TPM3 TPM4 TPR TPX2 TRA2A TRA2B TRAF4 TRAM1 TRAPPC14 TRIM21 TRIM28 TRIM4 TRIM6 TRIM71 TRIP12 TRIP4 TRIR TRMT1L TRRAP TSPO TSR1 TTC14 TTF1 TTF2 TTK TUT7 TWF1 TWF2 TXLNA U2AF2 U2SURP UACA UBA1 UBA5 UBAC2 UBE2M UBE2N UBE2S UBL5 UBN1 UBN2 UBQLN2 UBTF UCHL1 UFL1 UFM1 UHRF1 UHRF2 UIMC1 UMPS UPF1 URB2 USP9X UTP11 UTP15 UTP18 UTP20 UTP23 UTP25 UTP3 UTP4 UTP6 VAMP3 VAPA VAPB VAT1 VCAN VDAC1 VDAC2 VDAC3 VEZF1 VPS16 VPS4A VPS72 VPS8 VRK1 VRK2 VRK3 VTA1 VTI1B WAC WAPL WBP11 WDHD1 WDR1 WDR12 WDR18 WDR26 WDR3 WDR33 WDR36 WDR43 WDR46 WDR48 WDR5 WDR55 WDR6 WDR70 WDR74 WDR75 WDR76 WDR77 WDR82 WDR83 WIZ WRN XAB2 XIRP2 XPC XPO1 XPO5 XPR1 XRCC1 XRCC5 XRCC6 XRN1 XRN2 YLPM1 YPEL5 ZBED4 ZBTB2 ZBTB5 ZBTB9 ZC3H4 ZC3H6 ZC3H8 ZCRB1 ZDBF2 ZFHX3 ZFHX4 ZFP3 ZFP62 ZFP91 ZFR ZFY ZMAT5 ZMYM1 ZMYM2 ZMYM3 ZMYM4 ZNF146 ZNF22 ZNF24 ZNF48 ZNF8 ZW10 ZYX ZZZ3
Column: FSB2-39-e70632-s002.xlsx-CHD4C-Gene_Name

Paper: PMC12080455 (part 3 of 4)
